Paper: PMC12289949
Gene lists read by software from the paper's tables and supplementary files (Rummagene). Names were converted to human gene symbols, whatever the organism studied; row order is not kept.

Column: 41598_2025_12342_MOESM1_ESM.xlsx-1_Sex-differential_genes-Gene
Genes (774): ABAT, ABCA1, ABCC1, ABCC2, ABCC8, ABCC9, ABL1, ACAT1, ACE, ACHE, ACLY, ACP3, ACTN1, ADA, ADH1B, ADH1C, ADORA1, ADORA2B, ADORA3, ADRA1A, ADRA1B, ADRA1D, ADRA2A, ADRA2B, ADRA2C, ADRB1, ADRB2, ADRB3, AGTR1, AHR, AKR1B1, AKR1C2, AKR1D1, ALAD, ALB, ALDH2, ALDH3B2, ALK, ALOX5, ALPG, AMY2A, ANGPT2, ANGPTL3, ANO1, ANXA1, ANXA2, ANXA3, ANXA4, ANXA5, AOC3, APOC3, APP, AR, ATIC, ATP1A1, ATP2A1, ATP2B1, ATP2B2, ATP2B3, ATP2B4, ATP2C1, ATP2C2, ATP4A, ATP4B, ATP6V1B2, ATP6V1C1, AVPR1A, AVPR1B, AVPR2, AXL, BCHE, BCL2, BCR, BDKRB2, BGLAP, BHMT, BLVRB, BMPR1A, BMPR2, BST1, BTK, C1S, C3, C4A, C4B, C5, C5AR1, CA1, CA12, CA13, CA14, CA2, CA3, CA4, CA5A, CA5B, CA6, CA7, CA9, CACNA1A, CACNA1B, CACNA1C, CACNA1D, CACNA1E, CACNA1G, CACNA1H, CACNA1I, CACNA1S, CACNA2D1, CACNA2D2, CACNA2D3, CACNA2D4, CACNB1, CACNB2, CACNB3, CACNB4, CACNG1, CACNG2, CACNG3, CACNG4, CACNG5, CACNG6, CACNG7, CACNG8, CALCA, CALCB, CALCRL, CALM1, CAMLG, CARTPT, CASP3, CASR, CAT, CCDC51, CCKAR, CCKBR, CCND1, CCR4, CCR5, CD2, CD22, CD247, CD274, CD3D, CD3E, CD3G, CD4, CD44, CD52, CD79B, CD80, CD86, CDA, CDK4, CDK6, CFTR, CHRM1, CHRM2, CHRM3, CHRNA10, CHRNA2, CHRNA3, CHRNA4, CHRNA5, CHRNA6, CHRNA9, CHRNB3, CHRNB4, CKB, CKM, CKMT1A, CKMT1B, CKMT2, CLCN2, CNR1, CNR2, COL1A1, COL2A1, COL3A1, COMT, CPB2, CPS1, CPT1A, CPT2, CRBN, CRHR1, CSF1R, CSF2RA, CSF2RB, CSF3R, CSNK1E, CTLA4, CXCR4, CYP11A1, CYP11B1, CYP11B2, CYP19A1, CYP3A4, CYP51A1, CYSLTR1, CYSLTR2, DCK, DDC, DDR2, DGAT2, DHFR, DHODH, DIO3, DMD, DNMT1, DPEP1, DPP4, DPYD, DRD1, DRD2, DRD3, ECHS1, EDNRA, EDNRB, EEF2, EGF, EGFR, EGLN1, EGLN2, EGLN3, ELANE, ELOVL4, EPAS1, EPCAM, EPHA2, EPOR, ERBB2, ERBB4, ESR1, ESR2, ESRRG, ETFDH, EZH2, F10, F11, F12, F13A1, F13B, F2, F2R, F3, F5, F7, F8, F9, FADS1, FADS2, FCER1A, FCER1G, FCGR1A, FCGR2A, FCGR2B, FCGR3A, FCGR3B, FCGRT, FDPS, FFAR1, FFAR4, FGA, FGB, FGF1, FGF2, FGFR1, FGFR2, FGFR3, FGFR4, FGG, FKBP1A, FLT1, FLT3, FLT4, FN1, FNTA, FNTB, FOLH1, FOLR1, FPGS, FRK, FSHR, FTH1, FTL, FXYD2, GAA, GABBR1, GABRA1, GABRA2, GABRA3, GABRA4, GABRA5, GABRA6, GABRB2, GABRB3, GABRD, GABRE, GABRG1, GABRG2, GABRG3, GABRP, GABRQ, GAMT, GANAB, GAPDH, GART, GCGR, GGCX, GGPS1, GHR, GHRHR, GIP, GLP1R, GLP2R, GLRA1, GLRA3, GNRHR, GRIA1, GRIK1, GRIK2, GRIK4, GRIK5, GRIN1, GRIN2B, GRIN2C, GRIN2D, GRIN3A, GRM5, GSR, GSS, GUCY1A1, GUCY1A2, GUCY1B1, HADH, HAO1, HBA1, HBA2, HCAR2, HCAR3, HCRTR2, HDAC1, HDAC11, HDAC2, HDAC3, HDAC4, HDAC5, HDAC6, HDAC7, HDAC8, HDAC9, HMGCR, HMMR, HPD, HRH1, HRH2, HRH3, HRH4, HSD11B1, HSD17B10, HSD3B1, HSD3B2, HTR1A, HTR1B, HTR1D, HTR1E, HTR2A, HTR2B, HTR2C, HTR3A, HTR3B, HTR3C, HTR3D, HTR3E, HTR4, HTR6, HTR7, ICAM1, IDE, IDH1, IDH2, IDH3A, IFNAR1, IFNAR2, IFNG, IFNGR1, IFNGR2, IGF1R, IL11RA, IL13, IL17A, IL17F, IL1B, IL1R1, IL23A, IL2RA, IL2RB, IL2RG, IL36R, IL3RA, IL4R, IL5RA, IL6, IL6R, IMPDH1, INSR, ITGA2B, ITGA4, ITGAL, ITGAV, ITGAX, ITGB1, ITGB3, ITGB7, JAK1, JAK2, JAK3, JUN, KCNA1, KCNA10, KCNA2, KCNA3, KCNA4, KCNA5, KCNA6, KCNA7, KCNB1, KCNB2, KCNC2, KCNC3, KCND1, KCND2, KCND3, KCNH2, KCNH6, KCNH7, KCNJ1, KCNJ10, KCNJ11, KCNJ12, KCNJ14, KCNJ2, KCNJ3, KCNJ4, KCNJ8, KCNK2, KCNK3, KCNK9, KCNMA1, KCNMB1, KCNMB2, KCNMB3, KCNMB4, KCNN1, KCNN2, KCNN3, KCNN4, KCNQ1, KDR, KEAP1, KIT, KLK3, KRAS, KRT2, LAG3, LCK, LDHA, LDHB, LEPR, LHCGR, LIPF, LPL, LTA, M6PR, MAOA, MAOB, MAP1A, MAP2, MAP2K1, MAP2K2, MAP4, MAPK1, MAPK11, MAPK3, MAPT, MB, MC1R, MC2R, MC4R, MDH2, MET, MGAM, MME, MMUT, MOCS2, MPL, MR1, MRC1, MS4A1, MS4A2, MST1R, MTNR1B, MTOR, MTR, MTTP, MYH7, NDUFV3, NFKB1, NISCH, NNMT, NNT, NOD2, NOS3, NPC1L1, NPR1, NPR2, NPY, NR1I2, NR3C1, NR3C2, NTRK1, NTRK2, NTSR2, OGDH, OPRD1, OPRK1, OPRM1, ORM1, ORM2, OXTR, P2RY12, PAH, PARP1, PARP2, PARP3, PDCD1, PDE10A, PDE1B, PDE3A, PDE3B, PDE4A, PDE4B, PDE4C, PDE4D, PDGFRA, PDGFRB, PDK1, PDXK, PGA5, PGF, PGR, PIK3CA, PIK3CD, PIK3CG, PKLR, PLA2G1B, PLA2G2A, PLAT, PLIN3, PMEL, PNLIP, PNP, POLA1, POLB, POLE, POLE3, POLE4, PPARA, PPARD, PPARG, PPIA, PPIF, PPP3R1, PPP3R2, PRDX5, PRG2, PRKAA1, PRKAA2, PRKAB1, PRKAB2, PRKAG1, PRKAG2, PRKAG3, PRKCA, PRKCB, PRKCD, PRKCE, PRKCG, PRKCI, PRKCQ, PRKCZ, PRLR, PROCR, PROS1, PSMB1, PSMB2, PSMB5, PSMB8, PTGDR, PTGER1, PTGER2, PTGER3, PTGER4, PTGFR, PTGIR, PTGIS, PTGS1, PTGS2, PTH1R, PTH2R, QPRT, RAF1, RAMP1, RAMP2, RAMP3, RARA, RARB, RARG, REN, RET, RFK, ROCK1, ROCK2, ROS1, RPL3, RRM2, RRM2B, RXRA, RXRB, RXRG, RYR1, RYR2, S1PR1, S1PR3, S1PR5, SCN10A, SCN11A, SCN1A, SCN1B, SCN2A, SCN2B, SCN3A, SCN3B, SCN4A, SCN4B, SCN5A, SCN7A, SCN8A, SCN9A, SCNN1A, SCNN1D, SCNN1G, SCTR, SDHA, SDHD, SELP, SERPINB2, SERPIND1, SERPINE1, SHBG, SI, SIGMAR1, SLAMF7, SLC10A1, SLC10A2, SLC12A2, SLC12A4, SLC18A1, SLC18A2, SLC1A5, SLC22A11, SLC22A12, SLC22A6, SLC22A8, SLC25A4, SLC25A5, SLC25A6, SLC38A1, SLC38A2, SLC38A3, SLC38A4, SLC52A2, SLC5A1, SLC5A5, SLC6A1, SLC6A3, SLC6A4, SLC6A8, SLC7A11, SLC7A3, SLC7A7, SLC8A1, SMO, SNAP25, SOAT1, SOST, SQLE, SRC, SRD5A1, SRD5A2, SSTR1, SSTR2, SSTR4, SSTR5, SV2A, SYK, SYT2, TAAR1, TACR1, TACSTD2, TEK, TFPI, TFR2, TFRC, TGFBR2, THRA, THRB, TK2, TLR2, TLR4, TLR7, TLR9, TNF, TNFRSF17, TNFRSF1A, TNFRSF8, TNFSF11, TNFSF13B, TOP1, TOP1MT, TOP2A, TOP2B, TPH1, TPH2, TPK1, TPMT, TPO, TRHR, TRPA1, TRPM7, TRPM8, TRPV1, TRPV3, TSHR, TSLP, TSPO, TTR, TUBA1A, TUBA4A, TUBB, TUBB1, TUBB3, TUBB4B, TUBD1, TUBE1, TUBG1, TYK2, TYMP, TYMS, TYR, UGCG, VAMP1, VAMP2, VDR, VEGFA, VEGFB, VKORC1, VKORC1L1, VWF, XDH, XIAP, XPO1, YES1

Column: 41598_2025_12342_MOESM1_ESM.xlsx-1_Sex-differential_genes-Gene_name; 41598_2025_12342_MOESM1_ESM.xlsx-3_By_genes-Gene_name
Genes (775): ABAT, ABCA1, ABCC1, ABCC2, ABCC8, ABCC9, ABL1, ACAT1, ACE, ACHE, ACLY, ACP3, ACTN1, ADA, ADH1B, ADH1C, ADORA1, ADORA2B, ADORA3, ADRA1A, ADRA1B, ADRA1D, ADRA2A, ADRA2B, ADRA2C, ADRB1, ADRB2, ADRB3, AGTR1, AHR, AKR1B1, AKR1C2, AKR1D1, ALAD, ALB, ALDH2, ALDH3B2, ALK, ALOX5, ALPG, AMY2A, ANGPT2, ANGPTL3, ANO1, ANXA1, ANXA2, ANXA3, ANXA4, ANXA5, AOC3, APOC3, APP, AR, ATIC, ATP1A1, ATP2A1, ATP2B1, ATP2B2, ATP2B3, ATP2B4, ATP2C1, ATP2C2, ATP4A, ATP4B, ATP6V1B2, ATP6V1C1, AVPR1A, AVPR1B, AVPR2, AXL, BCHE, BCL2, BCR, BDKRB2, BGLAP, BHMT, BLVRB, BMPR1A, BMPR2, BST1, BTK, C1S, C3, C4A, C4B, C5, C5AR1, CA1, CA12, CA13, CA14, CA2, CA3, CA4, CA5A, CA5B, CA6, CA7, CA9, CACNA1A, CACNA1B, CACNA1C, CACNA1D, CACNA1E, CACNA1G, CACNA1H, CACNA1I, CACNA1S, CACNA2D1, CACNA2D2, CACNA2D3, CACNA2D4, CACNB1, CACNB2, CACNB3, CACNB4, CACNG1, CACNG2, CACNG3, CACNG4, CACNG5, CACNG6, CACNG7, CACNG8, CALCA, CALCB, CALCRL, CALM1, CAMLG, CARTPT, CASP3, CASR, CAT, CCDC51, CCKAR, CCKBR, CCND1, CCR4, CCR5, CD2, CD22, CD247, CD274, CD3D, CD3E, CD3G, CD4, CD44, CD52, CD79B, CD80, CD86, CDA, CDK4, CDK6, CFTR, CHRM1, CHRM2, CHRM3, CHRNA10, CHRNA2, CHRNA3, CHRNA4, CHRNA5, CHRNA6, CHRNA9, CHRNB3, CHRNB4, CKB, CKM, CKMT1A, CKMT1B, CKMT2, CLCN2, CNR1, CNR2, COL1A1, COL2A1, COL3A1, COMT, CPB2, CPS1, CPT1A, CPT2, CRBN, CRHR1, CSF1R, CSF2RA, CSF2RB, CSF3R, CSNK1E, CTLA4, CXCR4, CYP11A1, CYP11B1, CYP11B2, CYP19A1, CYP3A4, CYP51A1, CYSLTR1, CYSLTR2, DCK, DDC, DDR2, DGAT2, DHFR, DHODH, DIO3, DMD, DNMT1, DPEP1, DPP4, DPYD, DRD1, DRD2, DRD3, ECHS1, EDNRA, EDNRB, EEF2, EGF, EGFR, EGLN1, EGLN2, EGLN3, ELANE, ELOVL4, EPAS1, EPCAM, EPHA2, EPOR, ERBB2, ERBB4, ESR1, ESR2, ESRRG, ETFDH, EZH2, F10, F11, F12, F13A1, F13B, F2, F2R, F3, F5, F7, F8, F9, FADS1, FADS2, FCER1A, FCER1G, FCGR1A, FCGR2A, FCGR2B, FCGR3A, FCGR3B, FCGRT, FDPS, FFAR1, FFAR4, FGA, FGB, FGF1, FGF2, FGFR1, FGFR2, FGFR3, FGFR4, FGG, FKBP1A, FLT1, FLT3, FLT4, FN1, FNTA, FNTB, FOLH1, FOLR1, FPGS, FRK, FSHR, FTH1, FTL, FXYD2, GAA, GABBR1, GABRA1, GABRA2, GABRA3, GABRA4, GABRA5, GABRA6, GABRB2, GABRB3, GABRD, GABRE, GABRG1, GABRG2, GABRG3, GABRP, GABRQ, GAMT, GANAB, GAPDH, GART, GCGR, GGCX, GGPS1, GHR, GHRHR, GIP, GLP1R, GLP2R, GLRA1, GLRA3, GNRHR, GRIA1, GRIK1, GRIK2, GRIK4, GRIK5, GRIN1, GRIN2B, GRIN2C, GRIN2D, GRIN3A, GRM5, GSR, GSS, GUCY1A1, GUCY1A2, GUCY1B1, HADH, HAO1, HBA1, HBA2, HCAR2, HCAR3, HCRTR2, HDAC1, HDAC11, HDAC2, HDAC3, HDAC4, HDAC5, HDAC6, HDAC7, HDAC8, HDAC9, HMGCR, HMMR, HPD, HRH1, HRH2, HRH3, HRH4, HSD11B1, HSD17B10, HSD3B1, HSD3B2, HTR1A, HTR1B, HTR1D, HTR1E, HTR2A, HTR2B, HTR2C, HTR3A, HTR3B, HTR3C, HTR3D, HTR3E, HTR4, HTR6, HTR7, ICAM1, IDE, IDH1, IDH2, IDH3A, IFNAR1, IFNAR2, IFNG, IFNGR1, IFNGR2, IGF1R, IL11RA, IL13, IL17A, IL17F, IL1B, IL1R1, IL23A, IL2RA, IL2RB, IL2RG, IL36R, IL3RA, IL4R, IL5RA, IL6, IL6R, IMPDH1, INSR, ITGA2B, ITGA4, ITGAL, ITGAV, ITGAX, ITGB1, ITGB3, ITGB7, JAK1, JAK2, JAK3, JUN, KCNA1, KCNA10, KCNA2, KCNA3, KCNA4, KCNA5, KCNA6, KCNA7, KCNB1, KCNB2, KCNC2, KCNC3, KCND1, KCND2, KCND3, KCNH2, KCNH6, KCNH7, KCNJ1, KCNJ10, KCNJ11, KCNJ12, KCNJ14, KCNJ2, KCNJ3, KCNJ4, KCNJ8, KCNK2, KCNK3, KCNK9, KCNMA1, KCNMB1, KCNMB2, KCNMB3, KCNMB4, KCNN1, KCNN2, KCNN3, KCNN4, KCNQ1, KDR, KEAP1, KIT, KLK3, KRAS, KRT2, LAG3, LCK, LDHA, LDHB, LEPR, LHCGR, LIPF, LPL, LTA, M6PR, MAOA, MAOB, MAP1A, MAP2, MAP2K1, MAP2K2, MAP4, MAPK1, MAPK11, MAPK3, MAPT, MB, MC1R, MC2R, MC4R, MDH2, MET, MGAM, MME, MMUT, MOCS2, MPL, MR1, MRC1, MS4A1, MS4A2, MST1R, MT-ND1, MTNR1B, MTOR, MTR, MTTP, MYH7, NDUFV3, NFKB1, NISCH, NNMT, NNT, NOD2, NOS3, NPC1L1, NPR1, NPR2, NPY, NR1I2, NR3C1, NR3C2, NTRK1, NTRK2, NTSR2, OGDH, OPRD1, OPRK1, OPRM1, ORM1, ORM2, OXTR, P2RY12, PAH, PARP1, PARP2, PARP3, PDCD1, PDE10A, PDE1B, PDE3A, PDE3B, PDE4A, PDE4B, PDE4C, PDE4D, PDGFRA, PDGFRB, PDK1, PDXK, PGA5, PGF, PGR, PIK3CA, PIK3CD, PIK3CG, PKLR, PLA2G1B, PLA2G2A, PLAT, PLIN3, PMEL, PNLIP, PNP, POLA1, POLB, POLE, POLE3, POLE4, PPARA, PPARD, PPARG, PPIA, PPIF, PPP3R1, PPP3R2, PRDX5, PRG2, PRKAA1, PRKAA2, PRKAB1, PRKAB2, PRKAG1, PRKAG2, PRKAG3, PRKCA, PRKCB, PRKCD, PRKCE, PRKCG, PRKCI, PRKCQ, PRKCZ, PRLR, PROCR, PROS1, PSMB1, PSMB2, PSMB5, PSMB8, PTGDR, PTGER1, PTGER2, PTGER3, PTGER4, PTGFR, PTGIR, PTGIS, PTGS1, PTGS2, PTH1R, PTH2R, QPRT, RAF1, RAMP1, RAMP2, RAMP3, RARA, RARB, RARG, REN, RET, RFK, ROCK1, ROCK2, ROS1, RPL3, RRM2, RRM2B, RXRA, RXRB, RXRG, RYR1, RYR2, S1PR1, S1PR3, S1PR5, SCN10A, SCN11A, SCN1A, SCN1B, SCN2A, SCN2B, SCN3A, SCN3B, SCN4A, SCN4B, SCN5A, SCN7A, SCN8A, SCN9A, SCNN1A, SCNN1D, SCNN1G, SCTR, SDHA, SDHD, SELP, SERPINB2, SERPIND1, SERPINE1, SHBG, SI, SIGMAR1, SLAMF7, SLC10A1, SLC10A2, SLC12A2, SLC12A4, SLC18A1, SLC18A2, SLC1A5, SLC22A11, SLC22A12, SLC22A6, SLC22A8, SLC25A4, SLC25A5, SLC25A6, SLC38A1, SLC38A2, SLC38A3, SLC38A4, SLC52A2, SLC5A1, SLC5A5, SLC6A1, SLC6A3, SLC6A4, SLC6A8, SLC7A11, SLC7A3, SLC7A7, SLC8A1, SMO, SNAP25, SOAT1, SOST, SQLE, SRC, SRD5A1, SRD5A2, SSTR1, SSTR2, SSTR4, SSTR5, SV2A, SYK, SYT2, TAAR1, TACR1, TACSTD2, TEK, TFPI, TFR2, TFRC, TGFBR2, THRA, THRB, TK2, TLR2, TLR4, TLR7, TLR9, TNF, TNFRSF17, TNFRSF1A, TNFRSF8, TNFSF11, TNFSF13B, TOP1, TOP1MT, TOP2A, TOP2B, TPH1, TPH2, TPK1, TPMT, TPO, TRHR, TRPA1, TRPM7, TRPM8, TRPV1, TRPV3, TSHR, TSLP, TSPO, TTR, TUBA1A, TUBA4A, TUBB, TUBB1, TUBB3, TUBB4B, TUBD1, TUBE1, TUBG1, TYK2, TYMP, TYMS, TYR, UGCG, VAMP1, VAMP2, VDR, VEGFA, VEGFB, VKORC1, VKORC1L1, VWF, XDH, XIAP, XPO1, YES1
